Paper: PMC8175348
Gene lists read by software from the paper's tables and supplementary files (Rummagene). Names were converted to human gene symbols, whatever the organism studied; row order is not kept.

Column: 41398_2021_1470_MOESM1_ESM.docx-2-Name
Caption: and quality control procedures for the genome-wide analysis of Chinese samples are described in **Supplementary Material**  Supplementary Material
Genes (6): EPN2, NCOR2, B9D1, DCT, REC114, HCN4

Column: 41398_2021_1470_MOESM1_ESM.docx-2-Gene
Caption: and quality control procedures for the genome-wide analysis of Chinese samples are described in **Supplementary Material**  Supplementary Material
Genes (5): B9D1, EPN2, DCT, REC114, HCN4

Column: 41398_2021_1470_MOESM1_ESM.docx-3-Gene
Caption: and quality control procedures for the genome-wide analysis of Chinese samples are described in **Supplementary Material**  Supplementary Material
Genes (23): DAD1, EFS, SLC7A8, MMP14, NGDN, BCL2L2-PABPN1, MRPL52, MYH6, CEBPE, ZFHX2, PABPN1, PSMB5, REM2, SLC7A7, AJUBA, NCOR2, PRMT5, SLC22A17, LRP10, HAUS4, ABHD4, ELAVL2, C14orf93
